Paper: PMC12099056
Gene lists read by software from the paper's tables and supplementary files (Rummagene). Names were converted to human gene symbols, whatever the organism studied; row order is not kept.

Column: research.0703.f1.pdf-7-FOXC1
Genes (6): FTH1, OGT, GPT2, ACTB, CBS, ASNS

Column: research.0703.f1.pdf-9-OGT-570aa
Genes (7): FOXC1, ACTB, ASNS, GPT2, OGT, FTH1, CBS

Column: research.0703.f1.pdf-11-AA_metabolic_genes
Genes (14): ASNS, GCLM, CBS, MCCC2, ASPNAT, KMO, GPT2, P4HA2, PIPOX, SAT2, PCCA, HGD, TPO, MPST

Column: research.0703.f1.pdf-11-Unnamed_0
Genes (12): CACYBP, CEBPE, CRTC1, BRCA1, ARNT, CEBPB, ATF4, ATF2, APEX1, CEBPD, AHR, CREB1

Column: research.0703.f1.pdf-11-Unnamed_1
Genes (14): FOS, GATA1, FOXO3, FOXA1, FOXJ1, ELK4, E2F1, FOXC1, FOXF1, ETS1, FOXL1, ETV4, ELK1, E2F6

Column: research.0703.f1.pdf-11-Unnamed_2
Genes (14): JUN, IRF8, GFI1, GATA2, JDP2, HNF4A, HOXA5, HIF1A, GLI2, HOXD9, HINFP, HNF1A, IRF7, GATA3

Column: research.0703.f1.pdf-11-Unnamed_3
Genes (12): LEF1, KLF13, JUND, MTF1, MEF2A, MAX, MYOG, MYB, MIB2, MYC, MZF1, KLF5

Column: research.0703.f1.pdf-11-Unnamed_4
Genes (14): SMAD4, SMARCA2, SP1, SPIB, SRF, SP3, SP4, SREBF1, RXRA, SNAI1, SNAI2, SREBF2, SPI1, SAMD9L

Column: research.0703.f1.pdf-11-Unnamed_5
Genes (13): THRB, TFAP2A, STAT3, TCF4, TBP, TEAD2, TCF3, TEAD4, TFAP2D, STAT5B, STAT1, TFAP2C, THRA

Column: research.0703.f1.pdf-11-Unnamed_6
Genes (10): WT1, ZNF354C, ZBTB7A, TP53, USF2, ZFHX3, YY1, USF1, ZNF281, ZNF148

Column: research.0703.f1.pdf-12-AARS
Genes (37): BMPR1B, BSND, ATXN7L1, BNC2, ASPDH, ACTA2, AMDHD1, ARHGEF2, BRD3, APLF, ARHGEF37, B4GALT6, ARID1B, BICDL1, ANKRD29, BCL7A, ABCG2, ARHGAP31, BCL6, ABCG1, BCL2, ABCC3, AGER, ARL4D, BCORL1, ANGPTL4, ALPK3, ALDH1L2, BCAS4, ACVR2B, APOL6, ADM2, ASNS, BEND6, ANKRD34A, ANKRA2, BSN

Column: research.0703.f1.pdf-12-C11orf74
Genes (39): CISH, CPEB3, TBC1D16, CDYL2, CFAP70, CBS, FBXW10B, CHN2, CARS1, TMEM268, CLCN4, CLDN23, CACNA1D, CCDC13, CCDC187, CLDN4, CGREF1, COL25A1, CBX4, CLGN, SHLD1, CYP2U1, CCT6B, CPAMD8, CHAD, CHRM3, CD22, CLCN5, CREBRF, CYP11A1, COMT, CHRNB1, C17orf67, DAB2IP, CD177, CCDC9B, CCDC146, CAPN5, CSF2RA

Column: research.0703.f1.pdf-12-DDIT3
Genes (48): FRAT2, ELOVL3, FOS, ATOSB, POFUT3, EYA4, FBXW10, ECM2, FAM120C, NIBAN1, DUOX1, DOP1B, FAM229A, GALNT13, FAM131A, ERFE, EIF4EBP1, FUT8, FOXP2, DNAJB13, DDR2, DHRS2, DHRS7, DGKG, FKRP, FRAT1, FBXO10, ENOX2, DMGDH, DNAH3, ELFN1, FOXL2NB, FZD7, ETV5, DUSP6, EGR1, FHIP2A, EGFL8, FRS3, DNAJC18, FIGN, EXTL2, GABPB2, FAM167B, ERN1, GABRA3, FGF9, FTH1

Column: research.0703.f1.pdf-12-GCLM
Genes (50): GPR3, HOXA7, GFOD1, HOXB9, GLT8D2, GRAMD1B, H2BC18, HLCS, GREB1, GPAT3, HSD17B1, IDNK, IDH1, GDF15, INHBE, HOXB8, H2BC9, IFIH1, HOXB3, CMKLR2, IGFN1, GPR20, IFIT2, GNAO1, HOXA1, GKAP1, HAP1, IGSF1, GRB7, GSDMB, GID4, GNAZ, HOMEZ, BICRAL, IFI35, HOXA3, GTPBP2, HOXB6, GPAT2, H1-4, GLIPR2, HKDC1, HOXA6, HOMER2, HNF4G, HECW1, IFNLR1, HINFP, HDAC9, HHEX

Column: research.0703.f1.pdf-12-IPO5P1
Genes (46): KCTD1, MAFG, KLF6, IRF2, MAST3, NBPF1, KLF9, ISL2, LIPH, CRACD, MVB12B, LARP6, KCNN1, KIF21B, TRMT9B, MAPRE3, CAVIN4, NCKAP5L, KRTAP5-1, JMY, KCNJ9, MOCOS, LSM10, N4BP3, MX1, KRT81, JAKMIP3, LCN10, KIAA0319, KLHDC9, JUNB, IRX3, MAP1B, MEX3A, LRRK2, LMX1B, KIF26B, LAMP3, LRIG3, LGSN, AFDN, LCA5, LCN2, ITPKB, MEF2B, MEGF8

Column: research.0703.f1.pdf-12-NEO1
Genes (58): OSGIN1, PCDHA11, PCDHA12, PAPPA2, OASL, PAX6, PCMTD1, NEURL1B, PCDHA8, ORAI3, PCDHA6, PEX11A, PCDHA3, PLAG1, PCDHA5, NQO1, PCLO, PIK3IP1, PLA2G4C, NPTXR, PFN4, NLRP1, PCK2, NPHS1, NFIL3, NKX3-1, NUTM2D, NRP2, NNMT, PCDHA13, NUPR1, PCDHA4, NME9, ORAI1, NUTM2A, PHGDH, PAPPA, NR4A2, PCDHA10, PCDH1, PDE7B, PIP5K1B, OSBPL6, PARD6B, NIPAL2, PIM1, PELI1, NR1D1, PER1, PCDHA1, PCDHA9, PCGF1, NOL4L, PCDHA7, PCDHAC1, PCDHA2, PIP5KL1, PCNX2

Column: research.0703.f1.pdf-12-PLEKHH3
Genes (34): PTCH1, PPARGC1B, ROR1, PPP1R9B, RHEBL1, RFX3, POU6F1, RNF187, PPM1K, PTK2B, ARK2C, RBM43, RFESD, POPDC3, PPM1H, RHBDD1, RAB3A, RNFT2, PSAT1, RGMB, PRKCE, PXK, RGS14, PSPH, RASGEF1B, PRKD2, RILPL1, PRSS16, PNRC1, PRX, QRSL1, PTPRJ, PLSCR4, PMAIP1

Column: research.0703.f1.pdf-12-RP5-850E9_3
Genes (51): SSH2, TGFA, SESN2, SLC22A23, SLC7A11, TLCD2, SEMA4C, SLC67A1, TBKBP1, SPSB2, SLC48A1, SLFN5, TFAP4, TIMP4, SIX4, SRXN1, TEC, TGFB3, SULF1, SIPA1L2, STOX1, SH3RF3, SLC6A7, SLC22A15, SH2B3, SEL1L3, SPRY4, TBCEL, SBSN, TLN2, TLE3, SNAI1, SLC1A5, SPX, STXBP5L, TCEA1, SLC12A8, SYT17, SHC3, THRB, SEMA6D, SYN2, SIX1, SCIMP, TBC1D10C, SLC47A1, SH3KBP1, TBX2, SDSL, STX11, SHOX2

Column: research.0703.f1.pdf-12-TMCC1-AS1
Genes (50): TMEM37, ZHX2, TNFRSF25, WARS1, TRIM2, ZFP36, TRIM16, TSGA10, ZBTB46, ZKSCAN8, ZNF555, ZMYND15, TMEM59L, TULP4, YARS1, ZFP64, TMOD2, ZSWIM5, ULBP1, ZNF425, VGF, TSPAN33, TRIM74, ZC3H12D, TRANK1, WDR7, ZIC2, XPOT, ZBTB7B, ZNF609, TRIM62, USP27X, ZNF627, ZBTB18, TMEFF1, TSSK3, TSHZ1, UST, ZNF862, TRIB3, ZNF804A, ZNF821, ZSCAN2, VEPH1, TRIM66, ZNF217, ZNF250, ZDHHC14, TMIE, ZC3H12A

Column: research.0703.f1.pdf-13-3-Mar
Genes (42): BBOF1, AXIN2, ASF1B, B3GNT2, AKAP9, ARHGAP33, ANKRD12, BNIP3, BORA, ANKRD1, BMP2, BDKRB2, ARL4A, BRIP1, ACP3, BRCA2, AMOTL2, BCL2L15, B4GALNT4, ATXN7L2, AMIGO3, ARFGAP1, B9D2, ATAD2, ATAD5, ANLN, CRYBG2, ALDOC, AREG, BCL7B, ARID5B, ADPRHL1, ADM, AP1S3, ACTRT3, ARHGDIB, C11orf86, APOBEC3A, ACAT2, BATF3, AKAP5, ARNT2

Column: research.0703.f1.pdf-13-C12orf75
Genes (57): SPATA31H1, CFAP210, CPA4, CITED2, CFAP184, CHRNA10, NPY4R2, CCNE2, CRIP2, CDK5R1, CENPU, CRY1, CNKSR3, CLEC2B, AOPEP, CFAP96, CA12, CA9, C1orf116, CFAP69, COL17A1, CRELD2, CFAP45, ANXA8, CKMT1B, CREB3L3, CRABP2, COPRS, CD68, CAPN12, CRISPLD2, POLR1G, CEP152, CHML, CENPL, ARLN, CEACAM7, CDKN2B, DNAAF8, CDKN2AIP, TCIM, CHAC2, CEMIP, CA5B, CLIC3, HROB, CEBPD, CTAGE15, CDH5, C1QL1, CDC6, C4BPA, CSRNP1, INAVA, CCDC137, CRYZ, CLSPN

Column: research.0703.f1.pdf-13-CTB-49A3_2
Genes (43): FIZ1, SACK1B, DERL3, TENT5B, DNAJB2, DSEL, EFNB2, EXO5, FHL1, EME1, CCN2, CXCR4, EDN1, E2F8, EPS8L3, EDN2, FANCB, F2R, TENT5A, ERVV-2, DNAH7, EGLN3, FAM111B, FAM162A, FDFT1, EFNA1, DKK1, EID3, FAM131C, DAGLB, FABP3, FAM177B, DIO2, F3, ENTPD2, DCN, DUSP14, FAM13B, CCN1, ERCC6L, FAM222A, FIGNL1, FGFBP1

Column: research.0703.f1.pdf-13-FJX1
Genes (51): GADD45B, H2AC17, FOXF2, HES6, FOXC1, PLAAT2, HUNK, HSPA5, GOLT1B, GAL3ST1, IL6R, GEN1, FSIP1, GRAMD2B, GET4, GPR75, HNF4A, IDI2, FN1, GBP2, ING3, FOXQ1, GRB14, IL1RAP, GPT, GPR146, FSTL4, IDI1, GMPPB, HSPA2, H3C12, INSL4, HAS2, HSD17B7, HBEGF, GALNT4, GTF2IRD2B, H2AC8, HES4, HSPB3, IGFBP1, GBE1, HMGCS1, GAL, HIVEP3, GAGE12H, HRH1, GJB3, GOLGA6L7, ID3, FOSB

Column: research.0703.f1.pdf-13-IQCC
Genes (33): ITGA2B, KDM8, MEPCE, LANCL2, MVD, KRT10, MTERF1, MITF, LBH, MUC16, MCM10, MUC12, MICALL2, MMP7, LMO7, JUND, MPZL2, KRT9, MFAP5, MAP2K3, LCMT2, LCA5L, LDHA, KRT13, MSMO1, MAFB, MUC3A, KLHDC7A, MTTP, KRT15, MAP3K14, JAM3, MANF

Column: research.0703.f1.pdf-13-MYADM
Genes (56): RIBC2, RGCC, NPB, PLK2, RCBTB2, NDRG1, PGM5, NFATC2, RGS2, PDSS1, OLFML2B, PDZK1, PSG4, POLQ, NEK10, MYO1A, PSG5, PPFIA4, PTGES3L, PLAAT4, NUAK2, PSG1, PMEPA1, PYCR3, PTGS1, POFUT2, PKDCC, PDXK, PDK3, PPP1R3C, PALMD, RIF1, NRIP2, PFKFB4, NPTX1, PADI1, PSPC1, NCOA5, PLCH2, RAB40A, NAT1, CIMAP1C, PCK1, NUDT8, RAB27B, PGAM4, PXMP2, NEDD9, PLAT, POC1B-GALNT4, PKD2L2, RFX1, NPY4R, RBMXL1, PZP, MYH16

Column: research.0703.f1.pdf-13-RP11-752L20_3
Genes (40): SPINK5, SPINK13, SLC39A10, RPS6KA5, SFMBT2, SLC25A1, SERPINB5, SOX4, RTN4RL2, RRM2, S100A2, SLC25A33, SLFN12, RSPO3, SERPINE1, SOX9, RYR2, PRAG1, SEMA7A, SLC2A5, SMIM5, SOX7, SLCO2B1, SHCBP1, SQLE, SLC2A4, SMAD7, SLC27A6, S100A3, SGK1, SLC17A9, SPINK6, SFR1, SLC5A3, SFPQ, SLFNL1, SLC25A45, SETMAR, SGO2, SLC12A1

Column: research.0703.f1.pdf-13-SRSF2
Genes (50): TGFBR1, SYT7, THBS1, ZBED2, ZNF385A, UHRF1, WFIKKN1, TNFRSF10D, TRIP13, TNNT2, TPPP, TNFRSF12A, TCF7, TTLL12, TTLL11, SSTR1, ZNF341, TNFRSF11B, ZNF488, ZNF485, SRSF3, WDR37, ZNF503, SRSF7, STK17A, TRIM10, WNT9A, TUBA4A, UBE2S, ZFX, YPEL3, TAGLN2, TMEM263, TAF5L, ZNF443, TRA2A, ZGRF1, TAGLN, URB2, THAP1, SRSF6, TCAF2, ZNF335, TMEM45A, ZNF20, CLTRN, WTAP, TRIM15, TNS4, ZNF506

Column: research.0703.f1.pdf-14-ABCB7
Genes (33): ADK, B4GALT5, ACD, AGFG1, ANKRD12, ACBD3, ADNP, AKAP1, ANXA7, ATP5MF-PTCD1, ANKFY1, ALDH7A1, ALDH1B1, ARPP19, ACTR5, ARAP1, ARF5, APOBEC3C, ACOT13, ACAT2, ATF7, ACO1, AGO2, ANXA8L1, ARCN1, ACAA2, ADSS2, ACAD9, ARGLU1, ABT1, ASF1B, AKR1A1, ARHGAP1

Column: research.0703.f1.pdf-14-BCL2L13
Genes (33): CHAMP1, CCNB1, CSNK2B, CENPF, C5orf24, CEBPG, CBX8, CHCHD2, CLPP, CDV3, C4BPB, BCL9L, CAPN1, CTBP2, CHMP4A, CD9, CNOT3, CENPQ, CREG1, CHMP1A, CHRAC1, CPOX, COLGALT1, CRYZ, C9orf78, CDC42EP4, CARS1, CHAF1B, CD63, COA6, CCDC9, ARPIN-AP3S2, CPT1A

Column: research.0703.f1.pdf-14-CTH
Genes (33): DNAAF5, ESYT2, DBI, DAD1, DDT, ELOA, EIF2B1, FOXC1, GCSH, DNAJB4, DPP3, ERC1, DYNC1LI1, GFER, ESS2, FAM3C, TIMCC, UTP25, FAM168A, EPS8L3, ETHE1, EFNA1, ERI1, DCUN1D1, EMC1, GART, CWC27, DUSP12, GBE1, CUTA, DNASE2, DDOST, ECI1

Column: research.0703.f1.pdf-14-GINS3
Genes (33): GOT1, HCFC1, HIBADH, ISCU, KCTD12, KLC2, GLRX, GTF3C3, KDM2A, LZTFL1, KLF5, C19orf33, HMBS, GRN, HSPBAP1, HSDL2, GPN1, GTF2F2, HMGN5, IRF2BPL, GNS, GTF2E1, GOLT1B, IBA57, GIPC1, INIP, GSS, LZIC, KNL1, ISOC2, HARS1, HNF1B, HAT1

Column: research.0703.f1.pdf-14-M6PR
Genes (33): MCCC1, MALSU1, MLEC, NCBP2, MRPL19, MAFK, MRPL11, MAOB, MT-ATP6, MTHFD1L, MICU1, MRPL41, NAF1, MRPL28, MIER1, MMAB, MED29, MRPS18B, MVP, METTL26, MSH2, MRPS26, MRPL53, NAXE, NAA40, MAMLD1, MRPL32, NAMPT, MBD2, SLC75A1, MTCL1, MECP2, MESD

Column: research.0703.f1.pdf-14-NCLN
Genes (33): PAPSS1, NUCKS1, NQO2, NSD3, PCYT2, NFIC, NUDT16, PEF1, NCS1, NELFA, NOMO1, PEX19, PCBD1, PATJ, NFIB, OGT, NUCB1, NUP188, NCOA3, PACSIN2, OAS3, PDIA4, NUP58, NT5C2, NUP88, OSTC, NSFL1C, NSDHL, NFYA, NNT, PAGE1, PDIA5, OAT

Column: research.0703.f1.pdf-14-PFDN1
Genes (33): PRIM2, PMM2, PSMA4, POLB, PRCC, PNP, PLOD3, POLDIP2, PFDN4, PRKACA, POU2F1, POLR2A, PHF14, PIN4, PPP6C, PHC3, PSMB4, PMPCB, PUS7, PTRH2, PPP1R14B, PSMD5, PPDPF, PGLS, PNISR, PTGES2, PFKP, PXN, PYGL, PPM1B, PYURF, PGM2, PITPNB

Column: research.0703.f1.pdf-14-RAB2A
Genes (33): SAE1, SLC25A24, SDC4, SCP2, SELENOM, SERPINB6, SLC1A5, RNPEP, SF3A2, RPRD1A, SLK, RIDA, SDC1, RGS10, RPP14, RHEB, RABGAP1, RBM17, RELA, SDHAF2, RNF13, SLC2A1, RPA3, RPA1, RBX1, RRP36, RREB1, RETSAT, RNASEH2C, SEC11A, RBBP6, RFC5, RNF181

Column: research.0703.f1.pdf-14-SMIM11A
Genes (33): SORBS1, STON2, TREX1, TBCA, TIAL1, SUCLG2, STIM1, STT3B, TNS1, SYNC, TAF10, TSFM, TST, TRPM8, SULT1A4, TMX1, TPP1, SRCAP, STT3A, SUN2, THOC2, SPICE1, TNRC18, FASTKD4, STMN1, TALDO1, STX8, IFT54, TMX2, TIMM8A, TRIM16, TSG101, SOD2

Column: research.0703.f1.pdf-14-TTC1
Genes (28): UFD1, VPS33A, TTC38, ZBED3, VWA5A, VSIR, TXLNG, UBR4, TXNDC15, ZCCHC9, ZNF428, TYSND1, TXNDC17, ZNF593, WRAP53, ZFYVE19, VPS29, UGP2, XPOT, ZBTB7B, TUT7, ZNF787, WASHC4, VAT1, ZKSCAN1, VGLL4, XPO5, ZNF280C
